Gene lists read by software from the paper's tables and supplementary files (Rummagene). Names were converted to human gene symbols, whatever the organism studied; row order is not kept.

Genes (53): ABCA3, ANKRD11, APOE, ATL1, BBS10, BCHE, BRAF, CBS, CD4, CNGA1, COL7A1, CTC1, CTLA4, CTSF, DYNC2LI1, FGFR3, FGFR4, GHRL, GNRHR, HFE, HNF1A, IRGM, IRS2, KIAA0586, KIF1A, KLKB1, KRAS, MAP2K1, MPO, MTFMT, NBN, NHLRC2, NPHS2, NRAS, NUP93, PIK3R1, POLR1G, PREX2, PTEN, PTPN11, PTPRJ, RAD50, RB1, RSPH3, SCN3A, SLC7A9, SNRNP200, STK11, STOX1, TP53, TP63, TRIP4, WT1
Column: 13059_2021_2316_MOESM1_ESM.docx-7-Gene
Caption: sequencing (WES) enrichment kits and one whole genome sequencing (WGS) method: (i) Roche MedExome [**1**]  Additional file 1:. Table S1. Basic library statistics from the cell line library runs WES1–4 and WGS1. Table S2. Design size of each kit, exome, and other considerations (bed file sizes, hg19 and hg38). Table S3. Listing of enrichment methods and pipeline runs along with respective genomic versions used for creating the variant set. RSS02 was used for confirmation and not for identification of variants (○). Table S4. The number of variants identified as ground truth in Sample A broken down into different categories. Table S5. Basic sequencing statistics for independent testing of pooled Sample A replicates from three kits: WES1 Roche MedExome, WES2- IDT xGen, WES3 – Agilent SureSelect (unmerged BAM statistics). Table S6. a: Descriptive statistics for the detection of the Class 1 and 2 positives by SomaticSeq in the union of pooled Sample A libraries (merged-BAM libraries) or the in silico Sample A compared with the detection of Class 1 and 2 positives by SomaticSeq when examining individual cell lines. b: Table showing exemplar results of raw sensitivity for Class 1 cell line variants for selected pipelines and WES kits by cell line. If the variant was detected in either cell line replicate, it was counted as detected by that pipeline for this table. Table S7. Summary of variant class types for orthogonal ddPCR validation of variants in Sample A. Complex indels involve insertions or deletions of more than two bases. Challenging indels included low frequency indels, complex indels, or both. Low VAF for Indels was defined as VAF ≤10% in Sample A for this table. Low VAF for SNVs was defined as VAF ≤ 5% in Sample A for this table. Table S8. List of the number of variants identified per cell line. The difference in magnitudes between the two genomic versions is due to variations in the NIST high-confidence (benchmark) regions between the two genome reference versions. Table S9. Pathogenic or important variants identified as being present in Sample A. Table S10. List of number of variants in Sample A identified by type and by chromosome. A breakdown is provided by allele frequency ranges. Table S11. List of 32 verified multi-allelic SNVs that were not otherwise identified and counted as positives. The observed VAF in pool A for each multi-allele variant is relative to reference. Thus, the individual variants VAFs may add up to greater than 100%. Table S12. Basic information of the ddPCR assays and their variant class. LF is for Low frequency

Genes (238): ABCA10, ABL1, ADAMDEC1, ADAMTS19, AGXT2, AKAP9, AKT1, ALK, ALOX15, ANKRD44, ANKS3, AP3B1, AP4E1, APC, ARHGAP39, ASB15, ATM, ATR, AXIN1, BAP1, BEST4, BMP1, BMS1, BRAF, BRCA1, BRIP1, C1S, CACNA1D, CARD11, CBL, CBLB, CCDC81, CCND1, CD22, CD274, CD79A, CD79B, CDH6, CDIP1, CDKN1A, CDKN2A, CEP162, CEP85L, CFAP100, CHRM1, CIC, CLPB, CLVS1, COL2A1, CREBBP, CROT, CSF1R, CSF3R, CTCF, CTNNB1, CUL3, CUX1, CYFIP2, CYP2C8, DEFB126, DENND2C, DENND4B, DNAH11, DNAH14, DNMT3A, DYRK4, ECHDC1, EGFR, EHF, ELF3, ELOVL7, EP300, EPAS1, ERBB2, ERBB3, ERBB4, ERG, ERN1, ESR1, ETV6, EXT1, EZH2, FAT1, FAT4, FBXO11, FES, FGF14, FGFR2, FGFR3, FLT3, FLT4, FOXA1, GANAB, GATA2, GATA3, GNAS, GPR162, HIF1A, HNF1A, HRAS, HSH2D, IDH1, IL7R, IQGAP2, ITGA6, JAK1, JAK2, JAK3, KANK3, KCNA7, KCTD17, KCTD3, KDM6A, KDR, KIAA0586, KIF6, KIT, KLK12, KMT2A, KMT2D, KRAS, LAMP5, LIFR, LMO1, LRP1B, LRRC49, LYAR, MAP2K1, MAP2K2, MDGA2, MET, MLH1, MNMIP1, MPL, MSH6, MTCL2, MTOR, MUTYH, MYH11, MYO5B, NDRG4, NEK10, NF1, NLK, NOTCH1, NOTCH2, NPVF, NR2E3, NRAS, NTRK1, NUMA1, OR4D1, OR5M1, PALB2, PAX5, PBRM1, PDE3B, PDE8B, PDGFRA, PIK3CA, PIK3R1, PKD2L1, PLCG1, POLE, PPP1R14D, PPP2R1A, PPP2R2B, PREB, PREX1, PREX2, PRICKLE2, PRKAG2, PRKD2, PRKG1, PTCD3, PTEN, PTPN11, PTPRM, RAB35, RAC3, RAD54L, RAF1, RB1, RBM6, RET, RNF213, RNF43, SALL4, SAMHD1, SAP30BP, SBDS, SEL1L3, SEMA5A, SETBP1, SETD2, SF3B1, SF3B3, SH2B3, SH3BP2, SIM1, SLC12A8, SLC22A7, SLC28A2, SLC41A3, SMAD2, SMAD3, SMARCA4, SMARCB1, SMO, SOX2, SPEF2, SPEN, SRC, SRSF2, STAT3, STK11, STXBP5, SYNPO2L, TAF6, TAS2R60, TBC1D10B, TERT, TET2, TEX14, TIGD6, TP53, TRIO, TSC2, TSHR, TUBD1, TUT1, UBE3D, UBXN8, VEGFC, VHL, XKR5, ZMYND8, ZRSR2
Column: 13059_2021_2316_MOESM1_ESM.docx-10-Gene

Paper: PMC8051128
